Paper: PMC6399902
Source: Rummagene, which extracts columns of genes from supplementary tables. Genes are given as human symbols even where the study used another organism, and not in the table's order.

Column: 12014_2019_Article_9230.nxml--Unnamed_0; 12014_2019_9230_MOESM1_ESM.docx-0-Target
Caption: The analytical performance of the 7-plex immunoassay is shown in Table **2**  Analytical performance of the 7-plex immunoassayOPNMIACEACAM-1MIC-1SPON1POSTNHSP27
Genes (5): GDF15, MIA, POSTN, SPON1, SPP1
